Paper: PMC8722160
Gene lists read by software from the paper's tables and supplementary files (Rummagene). Names were converted to human gene symbols, whatever the organism studied; row order is not kept.

Column: 12943_2021_1470_MOESM3_ESM.xlsx-Supplementary_Table_1-Unnamed_1
Caption: To identify highly relevant EWSR**1**  Additional file 3:
Genes (347): ABCA5, ABCC3, ABI3BP, ACACB, ACP3, ADGRG2, ADGRG7, ADM, AFF1, AKR1C3, ALPK2, ANKRD1, AQP1, ARHGAP19, ARHGAP29, ARHGEF39, ARID5B, ARL6IP6, ARSJ, ASS1, ATAD2, ATOSA, ATP1A3, ATP2B1, ATP9A, ATXN1, AURKB, BCAR1, BCL6, BGN, BIRC5, BMP1, BRCA1, BRCA2, CABLES1, CALD1, CAMK1G, CAMK2D, CAPN5, CARHSP1, CCK, CCN1, CCN2, CCNF, CCNG2, CD59, CD79A, CD83, CDC20, CDC25C, CDC42EP3, CDC45, CDCA3, CDCA7, CDH12, CDH23, CDK2, CDKL2, CDKN3, CDON, CDT1, CENPE, CENPH, CENPI, CENPM, CENPN, CEP55, CHPF, CLDN1, CLEC11A, CLIP3, CLSTN2, CLUL1, COL1A1, COL3A1, COL5A1, COL5A2, COL6A1, COL6A3, CPA4, CPXM1, CRIM1, CRYAB, CSF1, CST3, CTSO, CXCL8, CXXC5, CYP24A1, CYP4F22, DAB1, DAB2, DCDC2, DCHS2, DCLK2, DCLRE1B, DDAH1, DEPDC1B, DKK1, DLGAP4, DLX2, DNAJC12, DOCK5, DRAM1, DST, DUSP26, DYRK1B, E2F1, E2F8, EFEMP2, EHD2, EHD3, ELL2, EMP1, ENPEP, EPAS1, EPB41, EREG, ERRFI1, ETS2, EXO1, EYA1, F2RL2, FAM43A, FANCE, FBN1, FCGRT, FGF11, FHL1, FLI1, FLT1, FNDC3B, FOSL1, FOSL2, FOXM1, FOXO1, FRMD4A, FSTL1, FUZ, GCNT4, GDAP1, GFRA2, GINS1, GLIPR1, GNAI1, GPN3, GPRC5A, GRIK3, GSN, GSTM4, GTSE1, GUCY1A2, H1-2, H1-3, HASPIN, HBEGF, HMGN5, IER3, IFI44L, IGFBP2, IGFBP5, IGFBP7, IL13RA1, IL1RAP, IL33, IL7R, INCENP, ITGA3, ITPR3, ITPRID2, JUN, KCNA2, KCNN1, KDM5B, KIF14, KIF2C, KIFC1, KMO, LAMTOR2, LBH, LMO2, LMO7, LOX, LOXHD1, LOXL1, LRP1, LRRC17, LTBP1, MANBA, MAP2K6, MATN2, MBNL2, MCM10, MCM2, MCM5, MCUR1, MDK, MEST, MFAP2, MGP, MMP1, MMP14, MSX2, MXD4, MXRA8, MYBL2, MYOF, MYOM2, NAV3, NCAPH, NEFM, NGFR, NID1, NID2, NMNAT2, NPY1R, NQO1, NR0B1, NRCAM, NRN1, NT5E, NUF2, NUPR1, OLFM2, OLFML2A, ORC1, PADI2, PAQR5, PBK, PCDH18, PCDH7, PCDH8, PCSK1, PDCD1LG2, PDE3A, PGF, PHLDA1, PHOSPHO1, PI15, PKIG, PKP2, PLAT, PLAU, PLK2, PMP22, PNRC1, POLA2, POLE2, PPIF, PPP1R1A, PRC1, PRKCB, PRR5L, PRSS35, PTGER3, PTH1R, PTX3, QSOX1, RAB3B, RAD51AP1, RAP1GAP, RBMS1, RBMS3, RCN3, RCOR1, RGS2, RGS5, RHOB, RHOBTB1, RNASET2, RRM2, RUNX2, RUNX3, S100A10, SAMD9, SAT1, SCNN1G, SEL1L3, SEMA3A, SEMA6C, SERPINE1, SERPINE2, SERPINF1, SIX1, SLC16A4, SLC18B1, SLC24A3, SLC25A10, SLC29A2, SLC43A1, SLITRK5, SNAI2, SPAG5, SPARCL1, SPRY1, SRGAP1, SRPX2, STC1, STEAP1, STEAP2, SULF1, SULF2, SV2B, SYNJ2, SYNPO, SYNPR, SYT11, TANC1, TBC1D2, TCF19, TCF7L1, TENT5A, TES, TFPI2, TGFB1I1, TGFBR1, TGFBR3, THBS1, THBS3, TK1, TLE4, TMC5, TNC, TNFRSF12A, TNS1, TOX, TOX2, TP53INP1, TPM1, TRAF1, TRHDE, TRPM4, UHMK1, UNC5B, USP31, VAV1, VCL, WIPI1, XRCC2, XRCC3, YPEL5, ZFP36L1, ZFP36L2, ZNF423, ZNF804A, ZWINT, ZYX

Column: 12943_2021_1470_MOESM3_ESM.xlsx-Supplementary_Table_2-Supplementary_Table_2
Caption: To identify highly relevant EWSR**1**  Additional file 3:
Genes (76): ABCA5, ADM, ANKRD1, BCL6, CCN1, CCN2, CD83, CDC20, CDON, COL1A1, COL3A1, COL5A1, COL5A2, CSF1, CTSO, DAB1, DAB2, DKK1, DLX2, DOCK5, E2F1, EHD2, EREG, ERRFI1, EYA1, FBN1, FOXO1, FUZ, IGFBP5, IL7R, ITGA3, JUN, KIF14, LBH, LMO2, LOX, LRP1, LRRC17, MDK, MMP14, MSX2, NGFR, NRCAM, OLFM2, PDE3A, PKP2, PLK2, PMP22, PRKCB, PTX3, RAP1GAP, RGS2, RUNX2, RUNX3, S100A10, SEMA3A, SEMA6C, SERPINE1, SERPINE2, SERPINF1, SIX1, SNAI2, SPRY1, TCF7L1, TGFB1I1, TGFBR1, THBS1, TNFRSF12A, TOX, TP53INP1, TRPM4, VCL, XRCC2, ZFP36L1, ZFP36L2, ZNF804A
